Paper: PMC6945441
Gene lists read by software from the paper's tables and supplementary files (Rummagene). Names were converted to human gene symbols, whatever the organism studied; row order is not kept.

Column: 13578_2019_367_MOESM1_ESM.docx-0-Markers
Caption: variety of end-stage phenotypes, has raised a promising cellular therapy tool for clinical application [**1**]  Additional file 1: Figure S1. Some of the important areas for which 3D cell culture system are excellent models include studies involving drug diccovery, cytotoxicity, genetoxic, cell growth, apoptosis, survival, gene, and protein expression, differentiation and developmental changes, similarity, co-culture in 3D system give a better understanding of the cell interaction [10]. Table S1.A. hAMSCs differentiation induction and detection of lineage specific markers after isolation using both methods onto tissue culture polystyrene plates from one piece of tissue per placenta (N = 30 total placentas), and cell suspension (n = 30 total suspensions) per placenta followed by four serial passages of 5 × 106 cells. Test 1. Isolation and primary culture of hAMSCs, the yield averages of isolated cells (Fig. 1). Test 2. Viability of isolated hAMSCs (Fig. 2). Test 3. Proliferation of hAMSCs_Healthy cells (Fig. 3). Test 4. Expansion kinetic of hAMSCs, cell proliferation (Fig. 6). Test 5. Growth of hAMSCs cultured on porous chitosan microspheres, proliferation of hAMSCs ON CMs, CCMs and GCMs (Fig. 11). Test 6. The doubling times for all types of microspheres (Fig. 13). Test 7. Viability of healthy hAMSCs isolated from human amniotic membrane (Fig. 14)
Genes (17): ALCAM, ANPEP, CD14, CD19, CD34, CD40, CD44, CD80, CD86, CDH5, ITGB1, MCAM, NT5E, POU5F1, PROM1, PTPRC, THY1
